Source: Rummagene, which extracts columns of genes from supplementary tables. Genes are given as human symbols even where the study used another organism, and not in the table's order.

Genes (51): NOTCH2 CCND1 ATM NRAS KRAS ERBB3 FBXW7 CCNE1 PTCH1 CTNNB1 CDKN1A EGFR HRAS FGFR1 KMT2D RB1 BRAF NFE2L2 ERBB2 NOTCH1 EP300 CDKN2A KLF5 CREBBP BAP1 FGFR3 TACC3 MYC FANCC FOXA1 PIK3CA RUNX1 TERT PPARG PTEN NOTCH3 TP53 AKT1 PIK3R1 KDM6A MDM2 TSC2 ERCC2 RXRA STAG2 APC ARID1A TXNIP RUNX3 NF1 TSC1
Column: 41467_2020_20493_MOESM5_ESM.xlsx-Figure_2A-Gene

Genes (6): CCNE1 PPARG ERBB2 CCND1 MDM2 MYC
Column: 41467_2020_20493_MOESM5_ESM.xlsx-Figure_2C-Gene

Genes (92): CIZ1 MLH1 PTEN TSC1 BRAF ATM KLLN PCDHA12 NFE2L2 NRAS PPARG MDM2 TSC2 KCNIP4 ANKFN1 NTHL1 TBCD WRAP53 NPAT KRAS ERCC2 UBE2A RSL24D1 PIK3R1 RXRG CREBBP FBXW7 CPM ERBB3 RUNX3 BRCA1 CTNNB1 ERBB2 POLE KDM6A FANCC PTCH1 AKT1 TTC6 RB1 SRP14 STX8 RUNX1 TACC3 BRCA2 THSD7B ZSCAN1 FGFR1 PAK2 NF1 LETM1 POM121 MYC EGFR LRRTM4 STAG2 FOXA1 KMT2D PLXNA4 CDKN2A CDYL SYN3 ARID1A CCND1 PRKG1 E2F3 FOXA2 NOTCH2 CDKN1A TIE1 MEF2A RXRA KLF5 BAP1 SETD2 FGFR3 ELF3 VPS13B DENND4B DPP10 TXNIP TENM1 CCNE1 APC NOTCH1 NOTCH3 TP53 MSH2 TERT UTY PIK3CA EP300
Column: 41467_2020_20493_MOESM3_ESM.xlsx-Supplementary_Data_4-Unnamed_4
Caption: Supplementary Data 1-9

Genes (51): CCNE1 RXRA TACC3 KLF5 TXNIP NOTCH3 FOXA1 FGFR1 CTNNB1 KMT2D MDM2 APC KRAS ERBB3 PIK3CA PTEN EP300 NFE2L2 NOTCH2 AKT1 NF1 TP53 NOTCH1 ARID1A BRAF STAG2 PIK3R1 POLE BAP1 UTY NRAS CREBBP ERBB2 FGFR3 FBXW7 FANCC CDKN2A SETD2 ERCC2 PPARG TSC2 BRCA2 CDKN1A CCND1 TSC1 KDM6A PTCH1 PCDHA12 ELF3 ATM RB1
Column: 41467_2020_20493_MOESM3_ESM.xlsx-Supplementary_Data_7-Unnamed_1
Caption: Supplementary Data 1-9

Paper: PMC7794518
